Source: Rummagene, which extracts columns of genes from supplementary tables. Genes are given as human symbols even where the study used another organism, and not in the table's order.

Genes (7): CD14, CCR5, GPX3, SEMA6D, CD163, S1PR5, PTH1R
Column: jvs-20-e61-s001.xls-jvs-20-e61-s001-Supplementary_Table_1_Primer_sequences_used_for_the_real-time_polymerase_chain_reaction_measurements
Caption: validate the microarray results based on showing differential expression by quantitative real-time PCR (qRT-PCR) (**Supplementary Table 1**)  Supplementary Table 1Primer sequences used for the real-time polymerase chain reaction measurements

Paper: PMC6883191
